Paper: PMC9846719
Gene lists read by software from the paper's tables and supplementary files (Rummagene). Names were converted to human gene symbols, whatever the organism studied; row order is not kept.

Column: nihms-1857738.nxml--Gene_Name
Caption: carried out as the endogenous control gene. Assay IDs of primers were listed in **Table 1**  Target genes’ Assay ID information for RT-qPCRBMI1KLF4MYCNANOGNESNOVPOU5F1SOX2ACANCDH2COL2A1COL1A1COL10A1PRG4SOX9CEBPAFABP4LPLPPARGBGLAPSPP1SP7RUNX2FBLN1FN1FOXF1GAPDHHSPG2
Genes (7): BMI1, KLF4, MYC, NANOG, NES, POU5F1, SOX2
